Paper: PMC4782356
Source: Rummagene, which extracts columns of genes from supplementary tables. Genes are given as human symbols even where the study used another organism, and not in the table's order.

Column: 12929_2016_251_MOESM1_ESM.docx-0-Gene
Genes (11): DCX, EN1, FOXA2, GBX2, IRX3, LMX1A, NCAM1, NTN1, OTX2, SIX3, SOX2
